Gene lists read by software from the paper's tables and supplementary files (Rummagene). Names were converted to human gene symbols, whatever the organism studied; row order is not kept.

Genes (6): GAPDH, CD86, CD163, IL10, CD209, IL6
Column: Table_1.docx-0-Oligo_Name
Caption: Click here for additional data file

Paper: PMC8149798
